Gene lists read by software from the paper's tables and supplementary files (Rummagene). Names were converted to human gene symbols, whatever the organism studied; row order is not kept.

Genes (5): ACTB, CHRM2, CHRM3, GAPDH, HPRT1
Column: jvetres-64-531.nxml--Symbol
Caption: Real-time RT-PCR was carried out with TaqMan assays (**Table 1**)  TaqMan assays used in this studyCHRM2CHRM3GAPDHACTBHPRT

Paper: PMC7734692
